Source: Rummagene, which extracts columns of genes from supplementary tables. Genes are given as human symbols even where the study used another organism, and not in the table's order.

Genes (7): EED, LMBR1, RASGRP2, COG1, SUZ12, SDC2, C2CD3
Column: fendo-10-00934.nxml--Gene
Caption: of the tables (Table 1) are included. Updated HGNU gene symbols for 11 genes (**Table 2**)  Gene symbol nomenclatureNLRP3CDC45CTSAGNPATEVCCCNQHGSNATP3H1PCNTCCN6MAP3K20

Genes (9): PCNT, CCNQ, EVC, CCN6, NLRP3, CDC45, CTSA, MAP3K20, P3H1
Column: fendo-10-00934.nxml--Nosology_gene_symbol
Caption: of the tables (Table 1) are included. Updated HGNU gene symbols for 11 genes (**Table 2**)  Gene symbol nomenclatureNLRP3CDC45CTSAGNPATEVCCCNQHGSNATP3H1PCNTCCN6MAP3K20

Genes (11): CTSA, EVC, NLRP3, HGSNAT, MAP3K20, CDC45, PCNT, CCNQ, CCN6, P3H1, GNPAT
Column: fendo-10-00934.nxml--HGNC_gene_symbol
Caption: of the tables (Table 1) are included. Updated HGNU gene symbols for 11 genes (**Table 2**)  Gene symbol nomenclatureNLRP3CDC45CTSAGNPATEVCCCNQHGSNATP3H1PCNTCCN6MAP3K20

Genes (433): DDRGK1, NEK1, TBX5, AGA, WDR35, DOCK6, TTC21B, HRAS, MAN2B1, PDE4D, MYCN, MECOM, SH3PXD2B, AGPS, COL1A2, TBX6, GCM2, EDN1, ORC6, FBLN1, CTSK, PCYT1A, SOX9, TMEM67, SMARCE1, COL10A1, CDH3, MBTPS2, WNT7A, IFT122, PLOD2, KCNJ2, COG4, DVL3, EFTUD2, DLL4, PDE3A, PLCB3, NOTCH2, MKS1, HOXA13, HAAO, PTHLH, LMX1B, LPIN2, XYLT1, SMARCAL1, FGFR3, TGFB2, POLR1C, SFRP4, SLC29A3, MAP3K7, DYNC2I1, DYNC2H1, EIF2AK3, MMP14, ALX3, NOG, EFNB1, GNPTAB, COMP, LRRK1, CDT1, ATR, POLE, NXN, GZF1, SMC1A, COL11A1, ATP6V0A2, B4GALT7, SLC17A5, FERMT3, FN1, GSC, POLR1D, SMAD4, MAP3K20, COL9A3, XYLT2, SNX10, EXT1, RUNX2, TCTN3, RECQL4, CENPE, SUZ12, RBPJ, LIFR, ZSWIM6, PPIB, TONSL, CDC73, DNAJC21, CHSY1, EBP, TNFRSF11A, CEP120, FGF10, MGP, TRPV6, LTBP2, SERPINF1, SALL1, SLCO5A1, MANBA, TMEM216, RAB23, CLCN7, GORAB, FGF9, TP63, P3H1, COL27A1, SMARCB1, PCNT, CYP27B1, WNT6, SP7, ARID1B, NAGLU, SLCO2A1, IFT140, CDKN1C, CSF1R, NBAS, GMNN, TMEM165, GNPAT, PTPN11, POR, FMN1, FAR1, SMAD3, C2CD3, DYNLT2B, SMC3, KIF7, COL9A1, EXT2, TYROBP, DLL3, CHST3, WNT1, CHST14, BGN, DMP1, TAB2, LRP4, ALX4, AMER1, MMP13, ERF, PYCR1, COL1A1, SGMS2, SH3BP2, SLC39A13, PLEKHM1, TREM2, DSE, MEGF8, VAC14, DYNC2LI1, OFD1, TENT5A, CSGALNACT1, SDC2, FKBP10, BMP2, NIPBL, KIAA0753, DNA2, PAX3, SMARCA4, COL2A1, MACROH2A1, SLC10A7, DNMT3A, SPARC, CREB3L1, TRAPPC2, TNFSF11, DDR2, POLR3A, GDF3, WNT3, SLC34A3, TGFBR1, PEX5, TRIP11, RPGRIP1L, DYNC2I2, GALNS, CTSA, KAT6B, SRP54, CA2, SHH, PEX7, NSDHL, GPC6, GLB1, SOST, CCDC8, SEC24D, RIGI, DLX6, FKBP14, MET, EVC, NPR2, SULF1, TRAIP, WNT5A, EFL1, PISD, SUMF1, PLOD1, MMP9, GNAI3, MAP2K1, TWIST1, FLNB, CYP2R1, VPS33A, TBX3, TBX4, TCOF1, MYH3, GUSB, NPR3, EDNRA, EED, LTBP3, WDR19, TGDS, TCF12, ADAMTS10, MSX2, TNFRSF11B, ACVR1, AKT1, B3GAT3, FGFR1, RIPPLY2, INTU, COG1, FUZ, TBX15, NSMCE2, EZH2, AIFM1, CLCN5, BMPR1B, CCN6, ANKH, ADAMTS17, SLC35D1, LRP5, SALL4, GDF6, APC2, ROR2, PIGV, B3GALT6, NF1, LMNA, BHLHA9, CRTAP, PTH1R, GDF5, AFF3, KL, GJA1, IARS2, LEMD3, HOXD13, RSPO2, HGSNAT, DHODH, PIK3CA, RBBP8, EVC2, DYM, DLX3, NANS, SETD2, PLS3, SMAD2, IL1RN, TGFBR2, POP1, LFNG, CDC45, HSPA9, MATN3, BPNT2, CFAP410, TRPV4, BMPER, FAM20B, PTDSS1, FAM111A, TCIRG1, IFT80, DHCR24, HDAC8, KYNU, CRIPT, CEP152, ORC4, IFIH1, CASR, VDR, HOXA11, NKX3-2, IFT54, EP300, NSD1, DLX5, MTAP, CEP290, ENPP1, FBN1, SERPINH1, OBSL1, IDH2, IDUA, FLNA, GREM1, TBXAS1, FGFR2, PRKAR1A, FIG4, FBN2, NEU1, ZMPSTE24, FUCA1, PITX1, DVL1, IFT81, PAPSS2, COL9A2, VANGL1, IFT172, FGF23, GNPTG, IFT52, POLR1A, SHOX, FAM20C, RSPRY1, MNX1, TGFB1, SGSH, MESP2, COL11A2, EOGT, MMP2, PLCB4, BMP1, THPO, MEOX1, RAB33B, POLR3B, CREBBP, EXTL3, SNRPB, ALPL, ACAN, RASGRP2, LBR, ESCO2, ID4, XRCC4, TRPS1, P4HB, CILK1, SKI, ARSL, ARHGAP31, ADAMTSL2, NRAS, EIF4A3, NFIX, GNS, IFT43, CC2D2A, IDS, WNT10B, NLRP3, SBDS, ARSB, NPPC, TMEM38B, KIF22, HPGD, LONP1, ACP5, INPPL1, IDH1, GALNT3, GPX4, HSPG2, GLI3, HES7, KIAA0586, FZD2, PHEX, RAD21, TGFB3, GNAS, ANTXR2, IFITM5, CKAP2L, SF3B4, MAFB, CUL7, HDAC4, SLC26A2, ANO5, OSTM1, ALX1, CANT1, IHH, CDC6, UFSP2, MYO18B, ORC1, PAM16, EXOC6B
Column: Table_1.xlsx-Sheet1-Supplemental_Table_1_2019_Nosology_Genes_with_Heredity_Gene_Function_and_Mouse_Model_Information
Caption: 1 are included. Updated HGNU gene symbols for 11 genes (Table 2) are employed. **Supplemental Table 1**  Click here for additional data file

Genes (436): TRAPPC2, MMP2, FAM111A, CFAP410, IHH, COG4, MAP3K7, MESP2, CDC73, COL11A1, COL10A1, PAPSS2, EXT2, DYNC2H1, ARHGAP31, DHODH, ATR, COL9A3, OSTM1, SLC29A3, EFTUD2, GALNT3, PITX1, BHLHA9, CCN6, TRIP11, LBR, SLCO5A1, COMP, EDN1, NPR3, MAP3K20, WDR35, CENPE, CUL7, SFRP4, TMEM165, LFNG, FAR1, POLE, SHH, LMNA, PEX7, SGMS2, TNFSF11, CILK1, EOGT, DYNC2LI1, CREB3L1, CANT1, PLCB4, MEOX1, XRCC4, KIAA0753, GPX4, GLI3, B3GALT6, RSPO2, VPS33A, NIPBL, FGFR2, FBN2, LRP4, PYCR1, MSX2, TMEM38B, FKBP14, B4GALT7, DDRGK1, NSD1, ALX1, DLL4, DYNC2I2, POLR1A, KIF7, SHOX, EP300, EXOC6B, SLC26A2, TBX6, ARSL, TRAIP, FLNB, BPNT2, ADAMTSL2, EFNB1, NLRP3, ANTXR2, FUZ, POLR1D, MMP13, HSPA9, WNT5A, IFT122, AFF3, VANGL1, DYM, SRP54, SMAD3, POR, RPGRIP1L, ESCO2, PDE4D, IARS2, MAN2B1, SMAD2, GNPAT, MYH3, LTBP3, SGSH, KIAA0586, DLX5, RASGRP2, GUSB, PLOD1, P4HB, SLC17A5, SF3B4, TBXAS1, ORC6, FLNA, TMEM67, SNX10, HES7, TRPV4, HAAO, ENPP1, EFL1, SLC39A13, IDS, TBX3, COL1A1, SLC10A7, RBBP8, SUZ12, BMP1, FGFR1, TWIST1, NEU1, TCOF1, NANS, FAM20B, WNT7A, PCNT, HOXD13, LRP5, GCM2, PLS3, POP1, IFT43, GDF6, AGPS, MANBA, ANKH, IFT80, CDH3, LMBR1, DVL3, IDH1, NOG, FMN1, SALL4, CEP290, ACAN, TBX4, COL1A2, CCDC8, DDR2, KL, BMPER, TREM2, TRPV6, CSGALNACT1, CYP27B1, FIG4, SLC35D1, EVC2, IL1RN, CTSA, ID4, TBCE, MYO18B, CSF1R, COG1, PPIB, EBP, NAGLU, KCNJ2, HOXA13, AIFM1, ZMPSTE24, RECQL4, SMARCB1, FERMT3, MBTPS2, AKT1, HGSNAT, LEMD3, SOST, MATN3, SH3PXD2B, CRTAP, SMARCA4, FN1, VAC14, PDE3A, NOTCH2, SLC34A3, NXN, DOCK6, GDF5, MMP14, CRIPT, HSPG2, EIF2AK3, FBN1, TP63, PAM16, TGFBR2, EZH2, NBAS, TRPS1, FZD2, CHST14, TGFBR1, SULF1, SMARCE1, PLCB3, RAB33B, DLX6, THPO, ERF, NFIX, CDT1, GREM1, LTBP2, SH3BP2, ATP6V0A2, GJA1, LRRK1, ORC1, GNAS, COL9A1, ACP5, SEC24D, IFT54, PLEKHM1, EXTL3, IFIH1, NRAS, ARID1B, RIPPLY2, LPIN2, CHST3, KAT6B, TCTN3, CHSY1, PEX5, MKS1, COL27A1, CC2D2A, UFSP2, RSPRY1, COL11A2, OBSL1, NSMCE2, CYP2R1, SUMF1, ANO5, HRAS, CEP120, ADAMTS10, BMP2, SERPINF1, GNS, PTH1R, IFT81, TCF12, ALPL, HOXA11, B3GAT3, TAB2, GDF3, EVC, FAM20C, PIGV, DLX3, DYNC2I1, CA2, RUNX2, VDR, PISD, RBM8A, LMX1B, WNT6, COL2A1, ARSB, SMC1A, AGA, MECOM, POLR3A, LONP1, COL9A2, IFT52, PIK3CA, APC2, RIGI, TBX5, TGFB3, PLOD2, WNT3, ALX4, DSE, GNAI3, MMP9, SPARC, BMPR1B, HDAC8, CLCN7, ZSWIM6, TMEM216, CDC6, KYNU, MEGF8, GNPTG, PRKAR1A, AMER1, TENT5A, PCYT1A, DMP1, NPR2, TGFB1, DNMT3A, SETD2, GNPTAB, ADAMTS17, NSDHL, TGDS, KIF22, LIFR, EDNRA, GSC, NKX3-2, FGFR3, DNA2, NEK1, SP7, BGN, HDAC4, GZF1, TYROBP, TCIRG1, IFT140, IDUA, XYLT2, SMC3, INPPL1, TNFRSF11B, ROR2, SMARCAL1, TNFRSF11A, FKBP10, SMAD4, EIF4A3, RBPJ, ALX3, IKBKG, WNT10B, DVL1, GORAB, MAP2K1, CREBBP, XYLT1, WDR19, C2CD3, WNT1, PAX3, NPPC, PTHLH, TBX15, MET, SLCO2A1, SALL1, PTDSS1, CDKN1C, SBDS, SDC2, POLR3B, DNAJC21, OFD1, FUCA1, CDC45, EXT1, FGF23, FGF9, MTAP, HPGD, MYCN, MACROH2A1, EED, SKI, IFITM5, PHEX, NF1, IDH2, MAFB, FGF10, SERPINH1, TTC21B, DLL3, POLR1C, TONSL, CASR, GMNN, CTSK, ORC4, SNRPB, PTPN11, GLB1, P3H1, DYNLT2B, RAB23, SOX9, TGFB2, CEP152, IFT172, MGP, INTU, DHCR24, ACVR1, FBLN1, MNX1, RAD21, CKAP2L, GPC6, GALNS
Column: Table_1.xlsx-Sheet1-Unnamed_4
Caption: 1 are included. Updated HGNU gene symbols for 11 genes (Table 2) are employed. **Supplemental Table 1**  Click here for additional data file

Genes (34): TENT5A, TRAPPC2, SMARCA4, SERPINH1, SLC26A2, MACROH2A1, EIF2AK3, IDUA, TNFRSF11B, CCNQ, VANGL1, TNFRSF11A, NLRP3, AFF3, TTC21B, IKBKG, EVC, ANO5, KAT6B, GNPAT, TNFSF11, PAM16, IFITM5, PCNT, CTSA, MNX1, MAP3K20, TMEM38B, AMER1, MAN2B1, FERMT3, CCN6, P3H1, TYROBP
Column: Table_1.xlsx-Sheet1-Unnamed_5
Caption: 1 are included. Updated HGNU gene symbols for 11 genes (Table 2) are employed. **Supplemental Table 1**  Click here for additional data file

Paper: PMC7010808
